Source: Rummagene, which extracts columns of genes from supplementary tables. Genes are given as human symbols even where the study used another organism, and not in the table's order.

Genes (13): C1QTNF3, CREG1, ESRRG, FBXL17, GSTA3, IGFBP6, LPAR2, SH3RF2, SORL1, STK3, TBC1D5, TMEM9, WFIKKN2
Column: 12864_2019_Article_5520.nxml--Unnamed_6
Caption: proportion of phenotypic variance for all three visual scores. In Fig. 1 and Table **3**  Gene identification and percentage of genetic variance explained by windows associated with visual scores for conformation (C), precocity (P) and muscling (M), utilizing BayesC, considering phenotype as the dependent variableTBC1D5CREG1POU2F1IGFBP6MAPK11 MAPK12LPAR2NDUFA13PPP1R39FBXL17STK3SORL1ESRRGTMEM9WFIKKN2ACSF2C1QTNF3GSTA3

Paper: PMC6381746
